Source: Rummagene, which extracts columns of genes from supplementary tables. Genes are given as human symbols even where the study used another organism, and not in the table's order.

Genes (18): TNF LGR5 GAPDH LRIG1 CCND1 CCNE1 CDH1 TBP PER2 VIL1 CCL2 CD44 ATOH1 WEE1 BMAL1 OLFM4 CRY1 PROM1
Column: main.nxml--Target
Caption: obtained from PrimerBank, and amplified at ∼90% efficiency. The primers used are shown in **Table 1**  List of Primer SequencesATOH1BMAL1CCL2CCND1CCNE1CD133CD44CDH1C-MYCCRY1E2FGAPDHLGR5LRIG1LYZ1OLFM4P21PER2REV-ERBαTBPTNFVIL1WEE1

Paper: PMC5453906
